Source: Rummagene, which extracts columns of genes from supplementary tables. Genes are given as human symbols even where the study used another organism, and not in the table's order.

Genes (7): MITF SLC45A3 PMEL SLC45A4 SLC45A1 TYR SLC45A2
Column: pone.0129273.s005.xlsx-Sheet1-Table_S1
Caption: Gene Expression Assays (Applied Biosystems, Foster City, CA, USA). The primers are listed in **S1 Table**  Primer list used for quantitative real-time PCR analysis.(XLSX)  Click here for additional data file

Paper: PMC4461305
